Paper: PMC4482271
Gene lists read by software from the paper's tables and supplementary files (Rummagene). Names were converted to human gene symbols, whatever the organism studied; row order is not kept.

Column: 13058_2015_569_MOESM8_ESM.docx-0-Gene_name
Caption: of several genes among more than 47,000 transcripts covered by the microarray (Additional file **8**)  List of genes up- or downregulated by #hMADS-CM in BT-474 cells
Genes (13): CYP1B1 ID1 ID3 EGR1 NCOA7 GDF15 CYP1A1 MYC DKK1 SERPINA3 ADM ID2 PMAIP1
